Paper: PMC13561948
Source: Rummagene, which extracts columns of genes from supplementary tables. Genes are given as human symbols even where the study used another organism, and not in the table's order.

Column: v1.xml-Table_2-Genes
Genes (5): SLC1A5, SLC38A6, SLC3A1, SLC7A5, SLC7A8
